Paper: PMC6738113 (part 6 of 9)
Gene lists read by software from the paper's tables and supplementary files (Rummagene). Names were converted to human gene symbols, whatever the organism studied; row order is not kept.

Column: 41416_2019_477_MOESM10_ESM.xlsx-HCT-0-30-ID
Caption: peaked between 30 and 60 min following stimulation (Fig. 4a, b and Supplementary Table **8**)  Supplementary Table 8
Genes (661): RAPGEF6, SCAF4, CLEC11A, IL1RAPL1, ZCCHC10, LOC124903372, CRACR2B, PML, ZNF101, SMAD1, ZC3H3, GON7, C3orf52, RHBDD2, COMMD8, LSR, PARP15, IGF2, MRPL27, ZNF527, C6orf120, CNKSR1, DNAJB9, VMAC, TXNDC5, SLC67A2, ZCCHC3, GNRH1, IL18BP, AP4S1, ALG14, COL20A1, PIGQ, SCNN1D, APBA1, TEDC2, CDC42EP1, HIVEP3, ACAA2, PAQR6, GTF2H5, CXCR4, SUSD2, IFT80, EED, MRPL53, NRBP2, GCH1, SULT1A4, WNK4, TBC1D32, H4C15, ZNF688, MICALL2, TBX1, NDUFS4, NPIPB12, FXYD5, MOSMO, LRFN3, FNTA, ANKLE1, MAMDC4, TXNDC17, KIFC2, UCP3, KLHL17, CLPTM1, PPIL6, POM121C, MRPL46, SF3B4, RPS29, AKAP19, NRSN2, MYO15B, PRDM8, GEMIN6, DOK3, ERH, ANKRD46, RPS15, CCDC28A, B4GALNT1, FSIP2, HSPG2, COQ10A, PPM1N, NICOL1, PDX1, RPS20, ATP5MC3, RPS24, SLC30A3, ELFN1, RPL9, ZMYM6, TOMM7, TGFB2, PGBD4, RERE, EMSY, ZNF14, HEG1, RPS19BP1, TFAP2A, CDK18, PLBD2, COL27A1, ATN1, GFY, PDCD2, RHPN1, PIGN, PPP1R3E, SYNGAP1, C1orf159, PRRT1, RPL31, PRKCG, RDM1, CAPN5, EID2, TUBB3, MRPL39, RPS21, SRP9, NPIPB15, ZBED8, LCP1, EEF1E1, NUMBL, RGL3, CD164L2, S100A2, CSNK2B, INO80B, MICOS13, FAM241A, MNMIP1, REL, PPA2, GAR1, DDIT4, FOXM1, SHLD2, SLC16A10, XRCC4, CD226, NOL12, SLCO1B3, LRGUK, RNF157, RUNX3, IFIT3, RPS18, SHROOM2, NCOR2, GLIS1, IL18R1, ZNF92, RSL24D1, POLR2A, GLI1, ANO9, DHRS4, FAM167B, RPL30, RPS27, GLRX5, DVL3, MRPL22, DCDC1, SLC25A30, REEP6, TCIRG1, MDC1, CPNE7, RPL22L1, CACNA1H, ROMO1, INSIG2, COX7B, RNFT1, ZDHHC17, SLC25A12, INAFM1, CIZ1, CCDC62, MED7, GNG13, OTX1, HOXC13, FOXO3B, UQCC5, RAET1L, TXN, LRRK1, SCOC, CMTM1, F10, PRKG1, SNRPF, WDR4, ZNF469, TFR2, ZFP36, NUDT15, TUBB4A, MREG, CHRD, RPL39, THAP9, LAG3, EGR1, PEX11A, SETD1A, STS, SPACA6, DMAC1, COMMD6, DAGLA, TNS2, ZBTB26, LOC122526780, RPL34, SESN3, LRMDA, TCERG1, NPIPB4, FOSB, MUC20, BCL11A, ZNF724, GIN1, NRP1, EID3, PTPN23, MAFA, ADGRB2, TROAP, BRD4, TAPBP, MUC3A, CHPT1, SLC25A26, PLP2, SKAP1, TMEM45A, BAMBI, NPIPA2, TMED7, PORCN, OCEL1, CYP2S1, FAM241B, NPIPB11, THSD1, TONSL, ILDR1, BCL3, HCFC1R1, POMP, C13orf46, COL6A1, CIC, AGER, NPIPA5, ZFHX2, DUS4L, RCBTB2, ALG10B, OSBPL7, C20orf96, CDK11A, IFT25, DEPP1, DNAJC17, CLIP3, RCHY1, CLDN3, NBEAL2, ERO1B, RPS3, PFDN5, FDX1, MISFA, ORC5, SH2D2A, NELFA, ANKRD49, TRAPPC4, HINT1, MIGA1, PXMP2, SEMA3G, MAP1S, LPXN, COL1A1, ATF6B, SANBR, ANXA10, HEATR3, ZNF48, MND1, NTNG2, SLC27A3, TRIM29, GLI2, MSH5, YJEFN3, SIRAL1, SNAI1, NFATC1, SIPA1L3, MRPS21, SRRM1, SLC25A23, NPIPA3, CHKB, TIMM8A, WDR90, GPLD1, ZNF696, MINAR1, POU2F2, CYB5R3, MATR3, CORO6, CCDC92, FAM133B, CTSD, MIF, SRRM2, SLC16A6, PDXP, NDUFAF4, PSMD10, EIF4A1, MMP17, IFI27L2, CRLS1, SHROOM1, REXO1, TMEM167A, MAMLD1, CLN8, SNRPE, TM2D3, MPZL3, DNAH1, ARHGAP33, CARMIL3, SULT1B1, H2AZ1, CD70, ZNF322, NHERF1, GRIN1, COMMD10, FOSL1, MAPK15, FOS, PPDPF, ZMIZ2, GAA, MRFAP1L2, CYSRT1, RAVER1, TGFB3, ZSCAN31, MED25, MINK1, IGSF9B, ZDHHC8, PANK2, TULP3, PRDM16, TTC33, IER3IP1, MAMDC2, BCL9L, CYP27A1, RPS27A, LIMS2, ATP23, ZFP36L1, COL7A1, H4C11, SMARCC2, RELA, TARDBP, MACROD2, PIDD1, MED9, C21orf91, KLHL27, SP2, ANKDD1B, CACNG8, SPDYA, POLR1H, PGBD2, SHISA9, CDK2AP1, NTRK1, PURB, KCTD7, TRIM6, SLC22A17, SLF1, MAGEE1, CCSER1, EHD2, EEF1B2, ZNF267, RPL41, MIER3, RPS3A, TBC1D3E, DNAH6, GMFB, RABGEF1, ATP5F1E, RPS7, TMEM60, PON3, GPR37L1, BOLA2B, NOXRED1, MLH3, FAM169A, DISP3, NEB, NDUFAF8, ZNF777, TMEM258, MGRN1, ATP6V0E2, DDX11, MT2A, ODAD1, SORBS3, HEMK2, KCNN1, ZNF22, POGLUT2, ZNF32, H2BC15, ZNF678, FOXP4, TMSB4X, HDAC10, MRPS28, KBTBD8, PRPH, SH3BGRL3, RFESD, PNPLA2, CEP295NL, PLEKHG2, CNOT3, LCN2, RBKS, GLRX3, PPP1R15A, NFATC4, MFSD11, LAMA5, ZNF552, TNFSF12, PPP1CB, KCNQ4, ALOXE3, NFIC, CYB5D1, FAM114A2, LYSMD3, IER3, HELB, PCED1B, LRRC56, NDUFA1, GCNA, LIAT1, LAMP3, ABCA2, GNB3, ATP5MJ, MRPL33, FPGT, RARA, KLRC2, SACK1E, RHBDF2, ACD, ACTR6, CEL, PRELID3A, NKX3-2, GSN, SNCA, CCDC78, RNF7, KCND1, NDUFB2, NPIPB13, GMIP, CHTF18, AP1S2, RAB7A, ACBD7, PIGT, RBBP8NL, APH1B, KLHL28, NR1D1, NUDT18, TGFB1, SLC38A3, SLC44A3, PRR36, CLK1, ICAM1, UNC5A, MCIDAS, COX6C, SF3A2, RECQL, RTL8C, VMP1, SCAF8, UQCR10, SEMA3B, MYLK, ZNHIT3, KIN, WNK2, NPIPB5, COX14, ZNF385A, MBD6, RAB11B, CCNK, COXFA4, RPS19, THAP2, SNRPG, ERCC8, RPLP1, TATDN1, C6orf163, HOXA7, SMPD1, NRTN, FAM151B, PTPRB, LENG8, COX7C, NDUFB1, SAP30, RCN2, CCDC126, HES4, LMO2, SAP130, PRMT2IP, COX7A2, ATXN2L, CREM, STRC, MRPS33, SHARPIN, SDHAF4, ZNF573, CDH24, MRPL51, ROBO3, PRDX3, PRMT6, COL17A1, COX19, TCF7L2, DNAJC27, RRAS2, KIF26A, SOCS1, C1QL1, TCF7L1, CTU1, PSMA6, BRK1, OSTC, TBC1D3D, VCAN, TRIAP1, MUC12, PRSS53, MIS12, TEFM, KATNAL2, PRR15L, IFT70B, PDZD7, TICAM1, CHST2, U2AF1L4, SEC31B, CUZD1, MINDY3, POU6F1, ECM1, HCFC1, NTN5, CPTP, F5, CRTC2, MROH6, SELL, MLXIPL, MUC16, GEMIN7, SLIRP, E2F6, ZNF780B, CEBPB, FIBCD1, S100A6, BCAM, KANTR, RNASEK, EME2, FAM193B, NDUFB6, TAF6, COX10, ARSA, STAP2, ZNF417, CIMAP1B, MKI67, ARHGDIB, GPSM3, GATA3, CAMTA2, ATP5MK, PDLIM7, SNRPD2, UBE2B, ATP5MG, RPS12, KLF8, SSC5D, PRR14, ZFP30, SMYD4, NFIX, PRAM1, TMEM94, ZYX, ITGAE

Column: 41416_2019_477_MOESM10_ESM.xlsx-HCT-0-30-Symbol
Caption: peaked between 30 and 60 min following stimulation (Fig. 4a, b and Supplementary Table **8**)  Supplementary Table 8
Genes (672): NOL12, ZDHHC17, GEMIN7, FAM133B, SOCS1, SLC44A3, PLP2, F5, ZNF92, UQCR10, SPDYA, MUC3A, PIGT, ZNF688, E2F6, VMP1, GNRH1, POU2F2, MT-ND6, NDUFAF8, ROMO1, KIN, ECM1, NDUFB6, MBD6, NPIPB11, ANO9, LRRC56, ERCC8, PDZD7, TOMM7, IL1RAPL1, ZNF22, MAGEE1, KCTD13, MUC16, SHLD2, KLRC2, RAPGEF6, BRK1, IFT25, FOXP4, MREG, COX19, TFAP2A, MIGA1, ZYX, PARP15, SMYD4, TBX1, THSD1, CCDC126, ATP5MJ, ERO1B, IER3, LENG8, OSBPL7, BAMBI, ATF6B, ACAA2, WDR90, SLC22A17, RPS21, TNS2, MRPS28, GLIS1, COG8, TMEM60, HOXA7, SANBR, MINDY3, ACD, COL7A1, STS, COQ10A, IFT80, MKI67, EID3, HES4, LMO2, NPIPB3, ATN1, THAP9, EID2, RAB11B, HEATR3, TAPBP, SLC25A23, C21orf91, TTC33, ZNHIT3, EEF1B2, CCSER1, ODAD1, RAVER1, RABGEF1, NFIX, ARHGAP33, C6orf163, GLI2, CNKSR1, TMEM258, OSTC, MT-CO1, C20orf96, PDLIM7, FOS, MAMLD1, ILDR1, SH3BGRL3, SLC30A3, PPM1N, TFR2, RELA, H4C15, MRPL53, ELFN1, VMAC, MRPL39, CHTF18, ALG14, ACTR6, SLIRP, WNK4, HEMK2, PPDPF, PRDX3, RPS24, RPS19BP1, ZNF777, PPP1R3E, TICAM1, BCL9L, SIRAL1, OTX1, PPP1R3F, PRMT2IP, ZNF417, AGER, TXN, ZDHHC8, ZCCHC3, DHRS4, FSIP2, COMMD6, MNMIP1, F10, DMAC1, MED7, MRPL27, MAPK15, ZNF573, ALG10B, SMARCC2, MT-ATP8, CPTP, NUDT18, PRRT1, ZNF696, LRFN3, PRSS53, NUDT15, EMSY, CYB5D1, C6orf120, CLN8, ZC3H3, ZFP36, SCAF8, NFATC1, TXNDC5, XRCC4, APBA1, TULP3, CLEC11A, PRKCG, TEDC2, TRIAP1, IFIT3, ATP5F1E, PXMP2, GON7, H2BC15, PRELID3A, MIER3, MAMDC2, PRPH, ANXA10, CIMAP1B, RSL24D1, PRR15L, SRRM2, HIVEP3, ZNF780B, POM121C, DNAH1, RNFT1, FOSB, TCF7L2, SNCA, KLHL28, COXFA4, SELL, EHD2, FAM151B, ATP6V0E2, GCH1, LRGUK, ZNF469, SCOC, ZNF385A, CMTM1, CREM, B4GALNT1, EED, REXO1, DNAH6, APH1B, TRIM6, SCNN1D, U2AF1L4, RPS3A, SLC25A30, RHBDF2, CDK18, IL18BP, NPIPA5, MSH5, MOSMO, RNF7, RHBDD2, KLF8, LSR, ZNF32, NICOL1, GMIP, MRPL46, CXCR4, RRAS2, S100A2, RNF157, ZBED8, OCEL1, ATP5MK, COL6A1, ZNF101, PML, COMMD8, C3orf52, ALOXE3, MED9, SIPA1L3, TBC1D3D, NFATC4, MGRN1, MIS12, CDH24, RPL30, STRC, FOXM1, CLPTM1, PEX11A, FAM114A2, RERE, IFI27L2, TMEM45A, RUNX3, SNRPD2, SKAP1, SLC16A6, CHKB, REEP6, KCTD7, NTN5, CLIP3, SLC27A3, NELFA, MUC20, COL27A1, TGFB1, PFDN5, ZSCAN31, NDUFB1, LRRK1, NDUFS4, TEFM, RPS29, NDUFB2, MROH6, NRSN2, MYLK, ANKDD1B, SYNGAP1, RPS27A, UBE2B, ZNF322, BOLA2B, ZNF527, RPS3, H2AZ1, SLCO1B3, GRIN1, ATP23, KATNAL2, MCIDAS, SACK1E, S100A6, SNRPE, VCAN, HOXC13, LAMA5, CRTC2, MAP1S, FNTA, TMEM94, SPACA6, CTU1, ROBO3, RBKS, PON3, SLC38A3, NDUFAF4, IL18R1, EIF4A1, PRAM1, GTF2H5, MICALL2, DEPP1, C1QL1, TONSL, SNAI1, LIAT1, REL, KCNQ4, MAFA, TMSB4X, NHERF1, GAA, TUBB4A, IER3IP1, MRPS33, GLRX3, CLDN3, NRTN, CACNA1H, MINAR1, ANKRD49, MRPL51, INO80B, MPZL3, CHST2, ATP5MC3, PORCN, NUMBL, COX6C, C2orf81, ERH, PNPLA2, SMAD1, NRBP2, NPIPB4, INAFM1, LAG3, SLF1, PTPN23, SLC25A26, SESN3, TIMM8A, DUS4L, TBC1D3E, ZNF267, ZNF724, CAMTA2, MT-CO3, MRPL22, RPS20, MFSD11, COX7C, CHRD, IGF2, BCL3, SEMA3G, ZNF552, ORC5, BRD4, H4C11, GPLD1, FAM167B, PRR36, LPXN, RARA, HCFC1, ABCA2, SF3B4, CDK11A, SRRM1, RPS15, ICAM1, MIF, SULT1B1, DISP3, RPS19, RPL41, CCNK, DOK3, TCERG1, DDIT4, RPS7, NKX3-2, CTSD, PSMD10, STAP2, RCN2, DDX11, ARHGDIB, MINK1, ZNF48, TXNDC17, PRR14, NPIPB5, CAPN5, WDR4, GCNA, SNRPG, GPSM3, MRPS21, MT-CYB, NPIPA3, RPL34, KBTBD8, ATXN2L, NTRK1, EEF1E1, MT-ND4, ACBD7, MND1, CSNK2B, PGBD2, PGBD4, KLHL27, RTL8C, SMPD1, LAMP3, NDUFA1, NRP1, PLEKHG2, ATP5MG, MT2A, PRDM8, POMP, NCOR2, TARDBP, PDCD2, CPNE7, ZFHX2, TMED7, CEP295NL, MISFA, BCAM, CLK1, TRAPPC4, SLC67A2, FPGT, FXYD5, WNK2, SAP30, MLXIPL, RAET1L, INSIG2, RPS12, ZCCHC10, ARSA, RCBTB2, MLH3, SETD1A, HEG1, RAB7A, MACROD2, ZNF14, KCND1, GNG13, ANKRD46, HCFC1R1, MT-ND5, GFY, SLC25A12, UCP3, SAP130, NTNG2, SEMA3B, RECQL, CNOT3, RPLP1, GNB3, DNAJB9, HELB, DCDC1, PAQR6, DNAJC17, CCDC78, NPIPB15, RPS27, TRIM29, PPP1CB, PCED1B, CCDC28A, SULT1A4, NPIPA2, COX7B, CIC, RHPN1, KLHL17, CIZ1, LRMDA, ZBTB26, GLRX5, MT-ATP6, AP1S2, CRLS1, SHISA9, RPL31, TMEM8B, SUSD2, MDC1, GPR20, SEC31B, TNFSF12, CUZD1, EME2, RPL22L1, MT-ND2, FAM241A, TM2D3, SLC16A10, SF3A2, KIFC2, PPA2, GEMIN6, MICOS13, SORBS3, CYSRT1, CYB5R3, PDX1, PPIL6, BCL11A, MMP17, CARMIL3, CD70, YJEFN3, FIBCD1, SH2D2A, HDAC10, DNAJC27, AP4S1, RNASEK, CEL, POLR2A, MYO15B, RPL39, SP2, ZFP36L1, FOSL1, RPL9, DVL3, GPR37L1, SHARPIN, MUC12, COMMD10, NOXRED1, PLBD2, COX10, ZNF678, POU6F1, PDXP, CDC42EP1, CACNG8, SCAF4, CCDC92, NR1D1, TATDN1, RDM1, UQCC5, SRP9, ADGRB2, MRPL33, GIN1, LYSMD3, RFESD, LCN2, HSPG2, ZMYM6, ZMIZ2, MT-CO2, PRMT6, GMFB, MT-ND1, MED25, CD226, CORO6, FAM169A, PRDM16, HINT1, SSC5D, SNRPF, RBBP8NL, CYP27A1, PANK2, PIDD1, COL17A1, FAM241B, EGR1, COX14, TCIRG1, POGLUT2, UNC5A, CEBPB, COL20A1, PURB, CHPT1, PSMA6, PIGN, GATA3, TROAP, TCF7L1, TGFB3, KCNN1, POLR1H, CYP2S1, DAGLA, CRACR2B, ITGAE, FDX1, MAMDC4, LCP1, AKAP19, TMEM167A, GAR1, TUBB3, FOXO3B, ZFP30, RGL3, PTPRB, RPS18, CD164L2, GSN, NBEAL2, TBC1D32, KANTR, PIGQ, NEB, SHROOM1, NFIC, C1orf159, CDK2AP1, SDHAF4, ANKLE1, COL1A1, PRKG1, IGSF9B, TAF6, CCDC62, MATR3, PPP1R15A, GLI1, SHROOM2, KIF26A, THAP2, LIMS2, FAM193B, RCHY1, COX7A2, TGFB2

Column: 41416_2019_477_MOESM10_ESM.xlsx-HCT-0-60-ID
Caption: peaked between 30 and 60 min following stimulation (Fig. 4a, b and Supplementary Table **8**)  Supplementary Table 8
Genes (436): SGK1, ZBTB7C, RPL9, AGER, POGLUT2, BMI1, IGSF9B, RPS12, ZNF525, VWF, VTCN1, ANKHD1-EIF4EBP3, ZNF699, PDGFA, MOSMO, CCDC78, C12orf60, ZDHHC8, TSPYL2, DUSP19, PFDN4, GID4, MEGF6, DIPK2A, CLCF1, RPL31, TTC32, RPL39, BBS12, LAMA5, S100A2, GIPR, ZBED8, KCP, TOMM5, RNASEK, APBB3, ZBTB6, TAF1C, RHOU, HES1, ODAD1, NFKBIZ, RPS20, KTI12, AKR7A3, FAM193B, PDGFB, ARHGAP33, DLX1, RHPN1, BBS10, PDXP, PLPP6, STYK1, HLA-DMB, SLC2A3, PRODH, PGGHG, CORO6, RPS29, SLC4A3, ZFP14, TXNDC5, MFSD2B, POMP, ZNF322, HOXA5, IGIP, CALML6, SCNN1D, RBAK, BAIAP3, ZNF112, RPS27, DEPP1, SNX16, SEC31B, TENT5A, NAGS, ANKRD36B, TCAP, EIF4A1, MIB2, POFUT4, SMTNL2, GEMIN6, BMP6, MRPS28, MICALL2, ZC3H11D, ZNF114, MMEL1, KCTD21, STON1, AP1G2, ARMH1, CHRNA10, ATG9B, SERPINA5, H4C15, SNRPD2, GNRH1, SGSM2, FOXA3, COL27A1, KLHL17, CHTF18, ADGRB2, LRRC39, RGS2, DUSP2, RUMY1, FRAT1, CHKB, SNORC, GORAB, TBC1D3B, SMPD1, MRPL53, H4C14, NICOL1, LAG3, ZC3H12A, ZBTB18, DDX47, PATL2, BIRC3, MST1, MLXIPL, TMED1, H2BC4, TRABD, TMED7, TEKTIP1, TUBD1, INSIG2, SAPCD1, FOSB, MFSD2A, RHOB, OCEL1, ATP5PO, BAMBI, TBC1D3E, TELO2, CXCR4, GPR157, TTC9C, RNF207, ABHD11, RSBN1, REL, EGR1, ZNF394, KRTAP4-12, FCHSD1, RPS18, ORC5, IER2, GAR1, UBALD1, ZNF572, ZNF230, ZNF566, COL16A1, CD8A, ARRDC3, OXSM, HOXC4, GTF2H5, ASTE1, C6orf141, BHLHE40, ZNF780A, CSNK2B, GPR3, ROBO3, DTWD1, COX7A2, KIFC2, PLEKHN1, ZNF264, WDPCP, PODNL1, SCN4A, MRPL39, RNF227, COX6C, CCNG2, ZFP30, COL7A1, PRR5-ARHGAP8, RPL34, MEMO1, ZNF607, ALS2CL, LSM5, STRC, SLC22A31, ABCB7, ZNF816, MSH5, SLC27A3, NDUFB2, PLXNB3, VAMP2, ARSA, GOLT1B, APBA1, RPL35A, TONSL, FNTA, ZNF449, HCN3, CDK18, IDUA, ZNF225, CCDC121, THTPA, ADAM11, AP1S2, ANKRD49, ELF3, LCA5, ANKRD37, MSMO1, FOXO3B, TMEM143, AKR7L, DUSP28, RHEBL1, MSH4, ZBED8L, RHOT2, COA8, LRRC73, IL11RA, RUMY2, ZKSCAN4, RPS21, EGR2, RHBDL1, OSBPL7, AKT3, ZNF654, TCEANC, GCNA, TMEM132B, NPIPB15, RBM7, PSTK, CKLF, ARLN, ZNF202, CXCL8, SRRM2, ADM, ANGPTL4, RPL36A, DDIT4, PRRT2, HMGN5, MYO15B, FBXO48, AMH, JUN, WDR90, CSAG1, MNMIP1, SPPL2B, LRCH4, RPS19, B3GALNT1, CPNE7, AGAP9, PPM1K, WDR97, NFATC4, FOXN2, YJEFN3, ERN1, ANO9, SMIM12, NAT1, RPS3, HEXD, LMNTD2, MOSPD2, RPS10, ZBED5, VCPKMT, SNAI1, THSD1, PPP1R15A, PRR22, REC8, ZNF614, CDK11A, NDUFV2, KLHL28, EME2, LY6G5B, KIF12, PAQR6, CLEC2D, DNAH6, DDIT4L, GNPNAT1, TTC33, KCTD11, SLC17A9, RGL3, SPATA33, IER3IP1, AK6, SARM1, HSF4, TOE1, PLEKHG2, H2AC11, PRRT1, FBXO24, CHCHD4, COL11A2, SNAPC1, TOMM7, COL20A1, PRR36, TAF1A, DNAH1, DUSP1, PAPLN, NR4A1, GPER1, NRBP2, GBP3, MAMDC4, TCIRG1, CYP46A1, CDHR4, KCNF1, MBD4, HOXC8, ZSCAN20, NAGPA, EBLN2, SOCS3, S100A6, PIGQ, OSTC, PRORP, MUC20, USP2, GLRX, UCN2, GVQW3, ERV3-1, NPIPA3, NHEJ1, CRACR2B, AIFM3, TLCD5, CCNL1, SRP9, ZSCAN22, FAM53A, PLK2, ATP5F1E, MROH1, ZNF2, OSR2, ZNF551, MAPK15, COL1A1, RABGGTB, INPP5E, CCN1, STC2, EEF1B2, MUC19, RECK, ATG16L2, LY6K, SDHAF4, CD4, RBKS, RPS3A, FOS, BCAM, NOXA1, FPGT, KCNAB3, ASIC3, BLVRA, OVOL1, SMAD7, LYSMD3, CDK1, TCAF2, MPZL3, ZCCHC3, PNN, SMIM11, MRPS33, ATF5, TXNDC17, GOLGA8B, TBC1D3D, CCDC17, MUC12, S100A13, SLC25A30, ZNF181, EGR3, ITGA2B, ATP5MG, C21orf91, LENG8, GPSM3, KLF2, COMMD10, FUT3, LSM11, KCTD16, KBTBD7, DIABLO, CNEP1R1, ACTR6, PPP1R3B, ZNF783, MUC16, EDEM1, LRRC56, FAAP24, BEST4

Column: 41416_2019_477_MOESM10_ESM.xlsx-HCT-0-60-Symbol
Caption: peaked between 30 and 60 min following stimulation (Fig. 4a, b and Supplementary Table **8**)  Supplementary Table 8
Genes (444): ZNF566, CDK18, RNASEK, EEF1B2, PDGFB, DIABLO, NDUFB2, BHLHE40, SGSM2, S100A13, CCN1, DNAH6, PNN, DUSP2, ARRDC3, TCIRG1, AKT3, RBM7, ZBTB7C, TMEM132B, ZNF654, GEMIN6, MT-ND6, CYP2D7, MATR3, OSBPL7, CYP46A1, ZCCHC3, NHEJ1, HSF4, REC8, CXCL8, ABCB7, VAMP2, TTC9C, COL16A1, SAPCD1, MT-ND2, RHOT2, TONSL, CKLF, IGSF9B, FOXA3, BAMBI, RBAK, CABIN1, ZNF225, ANKRD36B, RPL36A, POMP, LCA5, ATF5, ZNF322, SERPINA5, FAAP24, RPS20, JUN, SMIM12, TELO2, CPNE7, PDGFA, GPR3, SGK1, THTPA, EGR3, GORAB, C6orf141, NPIPA3, FAM193B, SARM1, GIPR, AMH, SLC27A3, KRTAP4-12, BMI1, TLCD5, ZNF607, H3C2, STON1, AK6, NRBP2, KCP, TMEM143, PODNL1, AP1G2, CCDC78, ZNF525, FOS, LMNTD2, TEKTIP1, IGIP, KIF12, APBA1, CCNG2, FPGT, RPS18, FNTA, IDUA, RPL9, LSM5, SMPD1, DUSP28, TBC1D3B, DUSP1, RPS3, SMIM11, CORO6, FAM53A, WDR97, STYK1, FOXO3B, GTF2H5, SDHAF4, SMTNL2, IER2, SLC22A31, HES1, PLEKHG2, DIPK2A, MOSPD2, MRPL39, FOSB, ZNF572, CHTF18, ZKSCAN4, HOXC4, INPP5E, MUC20, ZBED5, RPS21, RHOU, UCN2, ASIC3, NAT1, TCEANC, WDR90, ZBTB18, ZNF699, RNF207, PSTK, PRR22, FRAT1, ARLN, RPS3A, ZNF780A, AP1S2, NFKBIZ, ZNF449, IER3IP1, RGL3, RPS12, CHKB, APBB3, DDIT4, PLK2, POFUT4, ARHGAP33, DEPP1, TOMM5, GPR157, CDK11A, NOXA1, LAMA5, REL, LRCH4, RHBDL1, OSTC, MPZL3, TAF1A, KLHL17, TTC33, RSBN1, KCTD21, USP2, OSR2, ERN1, UBALD1, TOMM7, LRRC56, FUT3, ATP5PO, INSIG2, H4C14, LYSMD3, RHEBL1, COX7A2, PAQR6, RPS27, AKR7A3, RUMY2, ABHD11, H4C15, MROH1, RPL39, SNORC, EDEM1, BAIAP3, ZBED8, HEXD, SRRM2, LRRC73, ZNF202, ZSCAN20, VTCN1, IL11RA, MFSD2B, ZFP14, SCNN1D, SNAI1, MUC12, MOSMO, BBS12, YJEFN3, SNRPD2, MRPS28, THSD1, COL11A2, SLC2A3, GNRH1, CSNK2B, ZNF2, VWF, CLCF1, SLC4A3, BMP6, DNAH1, STC2, PRR5-ARHGAP8, ZNF614, ORC5, PATL2, TTC32, DDX47, ZDHHC8, PLEKHN1, CDK1, COA8, GID4, ANGPTL4, ZFP30, RUMY1, PDXP, MICALL2, OCEL1, AKR7L, POGLUT2, KCTD11, S100A2, CD4, NFATC4, RPS10, ZSCAN22, MAMDC4, SCN4A, ZNF394, MFSD2A, NDUFV2, PAPLN, MYO15B, PRORP, TBC1D3D, ROBO3, SMAD7, EGR1, GPSM3, H2AC11, ZNF783, PPP1R3B, MEMO1, DTWD1, LRRC39, TSPYL2, CD8A, LY6K, MLXIPL, CXCR4, PIGQ, ZNF181, KTI12, EME2, ELF3, TCAP, LENG8, OVOL1, CHRNA10, SOCS3, STRC, ITGA2B, COL7A1, MT-ND4, TBC1D3E, EGR2, MAPK15, COMMD10, RPL34, SRP9, ADM, COL27A1, PLXNB3, CRACR2B, ZBTB6, EIF4A1, AGER, TXNDC5, MNMIP1, SNAPC1, CCDC17, KBTBD7, PFDN4, ASTE1, MUC19, FCHSD1, SEC31B, ATP5MG, PPP1R15A, LAG3, ZNF112, GAR1, GNPNAT1, RGS2, MBD4, GCNA, WDPCP, OXSM, ARMH1, SLC17A9, FBXO24, BEST4, CLEC2D, TENT5A, MRPL53, ZNF264, SLC25A30, CNEP1R1, GBP3, COL20A1, ZNF114, TCAF2, CDHR4, TOE1, MT-ATP6, RPS19, HCN3, CSAG1, DUSP19, S100A6, RPS29, COL1A1, RPL35A, ODAD1, ZNF551, ANO9, LY6G5B, VCPKMT, SPPL2B, ADGRB2, KLHL28, KIFC2, TXNDC17, MSMO1, ANKHD1-EIF4EBP3, MSH4, ATP5F1E, TMED7, DDIT4L, ZNF230, AGAP9, C21orf91, PLPP6, ZNF816, ADAM11, CCDC121, PGGHG, NAGPA, ATG9B, BIRC3, ATG16L2, HMGN5, CCNL1, KLF2, RBKS, SPATA33, GLRX, CALML6, TUBD1, MSH5, B3GALNT1, BLVRA, PRRT1, PRR36, MT-ND1, KCNF1, MEGF6, MUC16, SNX16, RHOB, COX6C, DLX1, PRRT2, ARSA, ERV3-1, GOLGA8B, HLA-DMB, TAF1C, C12orf60, MT-ATP8, NICOL1, ZC3H11D, KCTD16, HOXA5, MRPS33, BCAM, EBLN2, HOXC8, AIFM3, ANKRD37, ZBED8L, PPM1K, ANKRD49, SNX2, LSM11, GPER1, FOXN2, CHCHD4, ALS2CL, RECK, NR4A1, MMEL1, MIB2, TRABD, MST1, RPL31, KCTD13, GOLT1B, NAGS, TMED1, ACTR6, FBXO48, BBS10, KCNAB3, NPIPB15, ZC3H12A, RHPN1, RABGGTB

Column: 41416_2019_477_MOESM10_ESM.xlsx-HCT-0-90-ID
Caption: peaked between 30 and 60 min following stimulation (Fig. 4a, b and Supplementary Table **8**)  Supplementary Table 8
Genes (611): COL7A1, LRRC14, ZNF160, TUBE1, CFAP97, RAG1, RIF1, ECT2, TBX19, SOCS1, TRIP11, PPM1K, PIK3CA, PRKG2, MOSMO, MFSD2A, RSBN1L, TICRR, ZNF394, E4F1, PRKN, ZFP14, HMMR, TBC1D31, MROH1, SACS, TNFSF15, ZNF607, TTC33, TRMT10A, LRIF1, ZNF367, HSPA8, ZC3H15, ZNF654, SCOC, SENP8, ENPP4, TYW3, ZBTB33, MANEA, PRODH, PPP1R3B, TWF1, TTLL7, PMS1, IFT74, ZNF510, G2E3, PARP12, GPRIN1, ARTN, RSBN1, ZNF41, TNFSF12, SGK1, ZNF273, FANCM, TNFRSF13C, BLZF1, ZNF189, RBAK, FPGT, PUS10, MYC, EMC2, RCOR2, CWF19L2, ANO9, SPATA2, MEGF6, CHML, DNAH6, BLOC1S5, IQCC, CXCR4, ZNF628, PDGFB, LDLRAD1, CLCF1, DIPK2A, POFUT4, MSMO1, PTPRB, PDK1, ZC3H6, CHORDC1, ATF5, RNF217, SLC2A3, ZNF594, PCDH7, ZNF182, WNT16, FRAT2, GKAP1, THAP6, NAPEPLD, FOXN2, CEP97, TBX18, LY6G5B, KLHL28, SPOCK3, LCA5, ZBTB41, NPIPB15, TDRD6, SLC25A30, TRIM23, CDK11A, MAP3K1, NRBP2, ESF1, GTF2A1, ANKDD1B, DNAJB14, ZKSCAN3, LIN7B, SPATA33, KRTCAP2, HOXB4, CRYBG3, ATF7IP2, DYRK1B, EGLN2, ZNF112, GEMIN6, PURA, HYI, ZFP62, PLEKHN1, OR51B2, SAMTOR, GIN1, RSPH1, CDKN2D, ANGPTL4, MIB2, ADAM11, SLC38A2, TCEANC2, CENPQ, THAP1, ZFP36L2, TELO2, STC2, PRIMPOL, OGFOD2, CBLN3, OSBPL7, KTI12, TMEM68, ABHD11, POF1B, KLHDC10, KLHL17, TLCD5, PHIP, E2F1, WFS1, PPIP5K2, RLF, AGL, ERCC4, ORC5, ZNF148, PANK1, ELF3, GPR158, KLF8, C8orf58, RIDA, TRMT13, COPS2, ZNF138, ZBED5, MAPK15, DGKQ, CEP170, KIF20B, CPEB4, BRCA1, ZNF614, ZNF616, SLFNL1, PEX12, CASD1, PRKACB, CYSRT1, ATM, PNPLA8, AMOTL2, HILPDA, ZNF225, DDIT4, GLCCI1, MYL5, IMPG2, NHLRC2, HSPH1, ZNF780A, IFT80, RPF2, RND3, DNAI4, PLA2G4A, FSD1L, CEP57, SOS1, TOE1, EED, SNORC, CAVIN2, PLEKHA8, PDX1, ARAP2, C1orf116, PAQR6, C21orf91, DUSP6, TUBB2A, KCP, TRIM69, SHROOM1, TAF1A, NCBP2AS2, EGR3, TANK, EXOC5, KCTD21, RNF166, ATAD3B, CCN2, DDX47, MTNAP1, DLGAP5, NBEAL1, NUAK2, UBE2W, PCF11, CEBPA, CBX4, HLTF, MOSPD2, CHPF2, ATRNL1, DOLK, SESN3, MORC3, ZBTB8B, CEP57L1, MCIDAS, RPL36A, ZNF724, APAF1, ZNF181, ZNF292, ZNF280D, LARP4, RHBG, HNF4G, SNX16, STRN3, MSTO1, TRPV6, HIC2, LRRC49, WDR89, SNAPC1, KITLG, FOXF1, MGAT4A, SIK1, FOSB, STAG2, NOD1, TMEM115, FAM169A, GPR3, SEPTIN7, CUL5, ZNF638, PIBF1, NEIL3, SOCS3, C19orf44, ERCC6, VEGFA, ANLN, RHBDL1, CDCA4, RICTOR, MZT1, ZNF184, CETN3, YEATS2, BBS10, PDGFA, GPBP1, ACVR1C, ZNHIT2, LIG4, HES4, LSM5, LRRCC1, SCRN3, TCAIM, MIGA1, USP15, ZMYND19, ZNF322, OPLAH, BORA, THNSL1, CYP24A1, AEN, CNOT6L, CDC25A, ERRFI1, SGO2, TCIRG1, CEP83, NEK7, SREK1IP1, LMTK1, ZDHHC17, CCDC121, ARRDC3, DCP2, PHTF2, ENC1, USP37, CCDC78, GCNA, ZC3H12A, CENPF, CRY2, E2F2, SLC22A31, MIPOL1, FMN1, IDUA, KCTD11, SLC46A3, WDR97, TMEM86A, CDK1, TRMT2A, SPDYA, RUMY2, KDM3A, RHOT2, ARID4B, NAT1, ALG10B, ZSCAN20, CEBPD, PGGHG, AKAP9, BMP6, RSPRY1, TOP2A, MMAA, TTC4, RHBDD2, CEP290, GAB1, CCDC191, ZNF283, ASPM, NFKBIA, TET1, POLI, ATF2, JPH1, ARL14EP, ANKRD46, FOSL2, BCL2L15, ADM, SCN9A, CEP162, VPS50, ANKRD12, NFKBID, BCL11A, SLCO1B3, ZNF248, IPMK, ZFP37, FBXL6, RUMY3, FAM78B, CCDC71, KIF14, HSPA13, ZNF770, THAP2, BIRC3, NDUFV2, CCDC62, PTAR1, DIABLO, ZFP1, ZNF585A, PUS7L, NR4A1, DCPH1, SRSF2, KIF16B, DDIT4L, RDH16, SNX4, MED13, CALHM5, CEL, WDR90, CCN1, RFX3, ZBTB11, LMBRD2, RTKN2, CBLB, ERGIC2, C12orf60, RPS6KL1, CTSO, MIER3, H4C15, TRMT1L, HES1, RBM4, MAMDC4, ANKRD37, MLH3, EIF4A1, KIFC2, CD4, GPR157, TGDS, ZNF280C, DOP1A, CALCRL, C18orf54, ZZZ3, C5orf34, LANCL3, AKR7L, ZBTB21, BHLHE40, ZC3HAV1L, PHLDB2, NRARP, NDUFA11, CDK8, SLF1, CEP295, ARL6, SCYL2, WDR36, GATA3, RPGRIP1L, CLEC11A, RIOK2, IGIP, SOX9, ALS2CL, ACAD11, EME2, CEP70, SPOCK2, GBP2, REX1BD, LYRM7, CIP2A, LRIT3, PRKAA2, BMP2K, BAIAP3, ELMOD2, ZC2HC1A, ZDBF2, HOOK1, DCLRE1B, ATG4C, SUCLA2, PCED1B, DNASE1, UBR1, ANO5, KCNF1, EGLN3, HOXA5, TSPYL2, WDCP, LRRC56, NFKBIZ, BRD9, PAQR4, PLPP6, IRF1, SYT15, EGR2, CCNG2, VAMP2, ZNF302, RSF1, PANK3, MBNL2, MPP3, IKZF2, ZNF623, GBX2, GDF15, MAN2C1, TCAP, MYBL1, ZNF551, SETDB2, ZNF12, DUSP28, ZNF585B, EOMES, ZCCHC10, FOS, INTS13, BAZ1A, NOC3L, PIGF, ZUP1, KDM8, IKBIP, HEMK2, FRAT1, FGF22, PSTK, GPRASP3, LBHD1, CSRNP3, EDEM1, CENPE, ZNF2, FOXP2, ZNF449, POGLUT2, CCNO, RPS29, PIGQ, OXR1, RB1CC1, CITED4, SMIM1, GEM, LYSMD3, KANSL1L, RBM27, TMTC3, EFCAB7, SPEF2, E2F8, TXNDC5, WASHC4, RRM2B, CORO6, ZDHHC21, ABHD10, RHPN1, ZNF644, ATP6V1D, SLC39A10, SPATA17, AP5M1, SASS6, ZBTB6, INSIG2, ZFP30, ZBED8, SLC5A3, UEVLD, ARHGEF10, ZNF84, MICALL2, COL4A6, ANKRD49, STARD4, KRCC1, ZNF525, ZNF226, SMIM12, ESCO1, RNASEK, CCDC110, ZNF107, KIF18A, AVIL, MYO15B, GULP1, NCAPG, BIN3, OTUD6B, RHBDF1, RFESD, DEPDC1, HOXC4, KIF27, NDUFAF5, COMMD10, ZNF678, SAMD11, GID4

Column: 41416_2019_477_MOESM10_ESM.xlsx-HCT-0-90-Symbol
Caption: peaked between 30 and 60 min following stimulation (Fig. 4a, b and Supplementary Table **8**)  Supplementary Table 8
Genes (615): ZNF302, ZNHIT2, TUBE1, CDCA4, PGGHG, CEP83, AMOTL2, GAB1, TCAIM, ELMOD2, ALG10B, RBAK, ZBTB41, MED13, KIF18A, MSTO1, FOS, CEP57, MROH1, E2F8, RFESD, HNF4G, SCOC, PLA2G4A, ARL6, ZZZ3, MYBL1, ANKDD1B, ZNF678, NRBP2, MGAT4A, PDK1, PNPLA8, KCNF1, OR51B2, MZT1, TRMT1L, CRYBG3, RSF1, DLGAP5, KTI12, KLF8, CCNG2, TMEM68, NPEPL1, PPIP5K2, RHPN1, ZFP37, RDH16, RPS29, GPRIN1, SNX4, VEGFA, SLC38A2, BAIAP3, CEP290, ZFP14, C21orf91, RHBDD2, SOCS3, ZNF283, MFSD2A, PCED1B, YEATS2, NAPEPLD, DUSP6, CENPQ, ZBTB33, SREK1IP1, TLCD5, CPEB4, CYP24A1, KITLG, INTS13, C8orf58, IKBIP, ANO9, LYSMD3, ORAI1, HSPH1, CBLN3, EXOC5, HIC2, SETDB2, LIG4, MSMO1, ATF2, SLC39A10, STC2, WDR97, DDIT4, DEPDC1, ARTN, TBX19, RIOK2, RUMY3, BRCA1, TTC4, ZBTB21, REX1BD, ZNF182, PRKG2, KRCC1, CHPF2, SLC2A3, LBHD1, CHORDC1, LARP4, CCDC121, LRRC14, RHOT2, SENP8, ZNF724, SNORC, GEMIN6, BMP2K, CCDC78, CCN2, KLHDC10, ZBED5, COL4A6, ZNF770, CSRNP3, CEP97, STRN3, ZNF148, FRAT2, RIDA, MBNL2, GLCCI1, TNFRSF13C, ZNF525, TRMT10A, RUMY2, PCDH7, ATP6V1D, CEP162, ATF7IP2, TYW3, ZNF616, ZNF449, PTPRB, ANKRD46, KDM8, GPBP1, GKAP1, PIK3CA, GATA3, JPH1, SPDYA, SHROOM1, TGDS, ANGPTL4, CBLB, RSPRY1, KIFC2, SYT15, LRIT3, ANKRD49, SLC5A3, LANCL3, CORO6, PMS1, PIGF, HSPA13, RB1CC1, FSD1L, E2F1, RHBG, TRIP11, HLTF, CIP2A, ZKSCAN3, HOXC4, DDIT4L, NPIPB15, PUS10, CALHM5, ERRFI1, PIBF1, LIN7B, TRIM69, ZBED8, TRIM23, ZNF394, THNSL1, RRM2B, ZNF189, OXR1, HEMK2, MIER3, RPS6KL1, HYI, PURA, SLCO1B3, MLH3, MPP3, TICRR, SNX16, SMIM1, ERCC4, ATF5, PEX12, ZC3HAV1L, EGLN3, ZNF614, IQCC, CCDC71, ZNF107, SASS6, ZBTB8B, LDLRAD1, EDEM1, EOMES, PLPP6, SLC22A31, IFT74, RNASEK, ZNF292, BHLHE40, ZNF594, TCAP, COMMD10, DCLRE1B, CXCR4, ZNF585A, THAP2, CAVIN2, SOS1, NAT1, TSPYL2, TMTC3, TNFSF12, KIF27, TMEM115, ZNF585B, EGLN2, CASD1, AEN, G2E3, ATAD3B, MAN2C1, SAMD11, ZMYND19, AVIL, FRAT1, DYRK1B, ACAD11, SLF1, RNF217, ZFP30, IPMK, NDUFV2, USP37, TXNDC5, NDUFAF5, KLHL17, EME2, MEGF6, TCIRG1, FAM169A, AKR7L, MYL5, IGIP, C18orf54, BAZ1A, RSPH1, KCP, KCTD21, RTKN2, E2F2, GULP1, ANO5, COL7A1, NRARP, BCL2L15, ESF1, ABHD10, DOLK, ARL14EP, MCIDAS, SMIM12, ZSCAN20, OGFOD2, SIK1, FOXF1, MIPOL1, NHLRC2, SCYL2, SLC25A30, DUSP28, LRIF1, PARP12, ZNF248, ZNF644, ASPM, LSM5, RND3, SLFNL1, CDK1, ADM, KLHL28, PHTF2, ANKRD37, BIRC3, AKAP9, GTF2A1, EGR2, PDX1, NOD1, ACVR1C, CBX4, PHIP, RPL36A, EMC2, PAQR6, ZDHHC21, ZNF322, RCOR2, MIGA1, PPP1R3B, SPATA33, PHLDB2, PANK3, MICALL2, TDRD6, ZBTB6, CFAP97, SCRN3, FGF22, TTLL7, RNF166, HES4, ZCCHC10, WFS1, FAM78B, RGS5, STAG2, ORC5, FOSL2, PDGFB, KIF20B, MORC3, BCL11A, DIABLO, ZBTB11, IDUA, TRMT13, GPRASP3, ZNF84, KANSL1L, KIF16B, CDK8, PLEKHN1, RSBN1L, RIF1, ZNF628, CNOT6L, CHML, ZC3H6, ZC3H15, SPOCK3, ENPP4, BBS10, EGR3, TANK, FANCM, WNT16, TBC1D31, DDX47, MAPK15, ANLN, ZNF112, CTSO, CCDC191, HMMR, HOXA5, INSIG2, DNAJB14, ZC3H12A, COPS2, FOXN2, RSBN1, SPATA2, ZDHHC17, CEP170, CDKN2D, C1orf116, RPGRIP1L, ATM, FPGT, CENPF, WASHC4, AP5M1, GPR157, SPATA17, CALCRL, UBE2W, TBX18, HSPA8, NFKBIZ, C12orf60, LRRC49, TNFSF15, BRD9, POGLUT2, MYC, ARRDC3, CRY2, CWF19L2, PLEKHA8, ZFP62, GCNA, CDC25A, CCN1, E4F1, KDM3A, PAQR4, NBEAL1, FOSB, CABIN1, ECT2, ZNF41, ENC1, MTNAP1, OPLAH, ZNF780A, SESN3, CEBPD, MMAA, PANK1, C19orf44, DCP2, CEL, ERCC6, ALS2CL, CENPE, RLF, DNAH6, CLCF1, BLOC1S5, KIF14, ERGIC2, BIN3, TRPV6, ZNF654, CLEC11A, PTAR1, WDR36, CDK11A, ATG4C, WDCP, CEP57L1, NEIL3, DNASE1, RPF2, POLI, TOP2A, RAG1, USP15, ZNF273, EIF4A1, RBM4, CEP70, RFX3, PRIMPOL, VPS50, KRTCAP2, VAMP2, ZNF225, DOP1A, ZNF280D, IFT80, ZNF138, BORA, NDUFA11, ZNF160, ZNF510, TOE1, SAMTOR, TCEANC2, PRKAA2, NCBP2AS2, TWF1, TTC33, STARD4, CCNO, PRKACB, GID4, HOOK1, ZNF551, ZNF181, MAMDC4, ARID4B, PSTK, LOC107984876, GBP2, MAP3K1, LYRM7, HILPDA, PPM1K, NFKBIA, FMN1, PCF11, CEP295, DIPK2A, WDR90, PRKN, ABHD11, ADAM11, TUBB2A, LRRCC1, NCAPG, GPR3, ARAP2, SPOCK2, GEM, BLZF1, IMPG2, ZNF638, IKZF2, IRF1, POF1B, C5orf34, LCA5, ESCO1, SCN9A, FBXL6, ZNF623, SRSF2, SLC46A3, WDR89, ZNF12, TMEM86A, LRRC56, PIGQ, TET1, NFKBID, ATRNL1, HOXB4, ZNF280C, POFUT4, ZC2HC1A, UBR1, RBM27, EFCAB7, SUCLA2, SOX9, ZNF184, ARHGEF10, PDGFA, ZFP36L2, DNAI4, OR51B5, CUL5, CITED4, LMBRD2, OTUD6B, UEVLD, MIB2, PUS7L, MOSPD2, LMTK1, SACS, GDF15, SPEF2, GIN1, SNAPC1, MOSMO, CYSRT1, CETN3, RICTOR, DGKQ, SGO2, AGL, NOC3L, ANKRD12, ZFP1, LY6G5B, ZUP1, KCTD11, RHBDL1, FOXP2, CD4, TELO2, THAP1, NEK7, GPR158, CCDC110, RHBDF1, ZDBF2, ZNF226, BMP6, ZNF607, APAF1, TRMT2A, NR4A1, TAF1A, ELF3, CEBPA, NUAK2, GBX2, CCDC62, SOCS1, SGK1, ZNF2, THAP6, H4C15, MYO15B, HES1, ZNF367, MANEA, EED, DCPH1, OSBPL7
